Source: Rummagene, which extracts columns of genes from supplementary tables. Genes are given as human symbols even where the study used another organism, and not in the table's order.

Genes (19): CD37 ABHD4 PTGR1 BDH2 MRPL41 CXCR4 TRPM3 LAPTM5 HLA-DRB1 MORN2 IRF8 HLA-DRA ARHGDIB CORO1A CYTIP MT1E ATP9A CD74 RCAN1
Column: 41467_2022_34271_MOESM6_ESM.xlsx-S_Fig_16i-j-DEGs

Paper: PMC9618574
